Source: Rummagene, which extracts columns of genes from supplementary tables. Genes are given as human symbols even where the study used another organism, and not in the table's order.

Genes (5): C2, C3, C4A, C5, C6
Column: 41598_2021_Article_180.nxml--Criteria
Caption: The stable matrix of DANP when \documentclass[12pt]{minimal} \usepackage{amsmath} \usepackage{wasysym} \usepackage{amsfonts} \usepackage{amssymb} \usepackage{amsbsy} \usepackage{mathrsfs} \usepackage{upgreek} \setlength{\oddsidemargin}{-69pt} \begin{document}$$\mathop {\lim }\limits_{z \to \infty } ({\mathbf{W}}^{\alpha } )^{z}$$\end{document}limz→∞(Wα)zC1C2C3C4C5C6

Paper: PMC8531444
